Gene lists read by software from the paper's tables and supplementary files (Rummagene). Names were converted to human gene symbols, whatever the organism studied; row order is not kept.

Genes (1919): AAMP AARS1 AASS AATF ABCC1 ABCC11 ABCC5 ABCD4 ABHD10 ABHD12B ABHD13 ABHD14A ABHD14A-ACY1 ABLIM1 ABRAXAS1 ACCSL ACD ACE2 ACIN1 ACOT13 ACOT2 ACOT4 ACOX3 ACSL1 ACSL5 ACTL8 ACTMAP ACTN1 ACTR5 ACTR6 ACVR1C ACVR2A ACYP2 ADAM17 ADAMTS17 ADAMTS19 ADCY5 ADD3 ADGB ADPRS ADSS2 AFF3 AGPAT2 AK3 AK5 AKAP1 AKAP13 AKAP8L AKAP9 AKR1B10 AKR1C4 AKT2 ALG1 ALG12 ALG3 ALKBH3 ALKBH4 ALOXE3 AMN1 AMOT AMY2B AMZ1 ANGEL2 ANKDD1A ANKRD23 ANKRD26 ANKRD39 ANKRD52 ANKRD54 ANKRD7 ANO10 ANO4 ANO7 ANOS1 ANXA5 ANXA7 AP4M1 AP5S1 APC2 APEH APEX2 APH1A APOO ARAP2 ARF6 ARFGEF3 ARFIP2 ARHGAP15 ARHGAP18 ARHGAP24 ARHGAP29 ARHGAP45 ARID4A ARID5A ARL13B ARL15 ARL3 ARL4A ARL5A ARL5B ARMC10 ARMC2 ARPC1B ARPP19 ARPP21 ARRDC1 ASAP2 ASF1A ASF1B ASNS ASTE1 ATAD2 ATAD5 ATF5 ATF7IP ATG12 ATL1 ATMIN ATOSA ATP2A3 ATP2C1 ATP5F1E ATP5IF1 ATP5MF ATP5MF-PTCD1 ATP5MJ ATP5MK ATP5PF ATP6V0A4 ATP6V0C ATP6V0E1 ATP6V0E2 ATP6V1A ATP6V1D ATP6V1F ATP6V1G1 ATRX ATXN1 ATXN2 ATXN2L ATXN7L2 B4GALT3 BAALC BAIAP2 BAIAP2L2 BATF2 BBIP1 BBS12 BBS5 BCAP29 BCAS2 BCAT2 BCKDK BCL2L1 BCL2L10 BCO1 BCR BDP1 BEAN1 BICC1 BICD1 BIN3 BIRC5 BKGD BLNK BMS1 BOD1L1 BOLA2 BOLA2-SMG1P6 BORCS8-MEF2B BPNT2 BPTF BRAF BRCA1 BRCA2 BRD3 BRD4 BRIX1 BRMS1L BTBD8 BTF3L4 BTNL8 BUD13 BZW2 C11orf16 C11orf65 C11orf71 C12orf57 C12orf60 C14orf39 C15orf61 C16orf95 C18orf21 C18orf32 C19orf12 C1GALT1 C1GALT1C1 C1orf115 C1orf210 C1orf54 C2orf68 C2orf69 C3orf52 C3orf70 C5orf58 C6orf62 C8orf48 C9orf72 C9orf85 CA10 CAAP1 CACNA1I CACNA2D2 CACNB2 CADPS CALHM6 CALM2 CALML4 CAPN13 CAPZA1 CAPZA2 CARNMT1 CASP2 CASP3 CASP8 CASP8AP2 CASTOR1 CBR4 CCAR2 CCDC121 CCDC126 CCDC137 CCDC157 CCDC167 CCDC175 CCDC181 CCDC186 CCDC27 CCDC47 CCDC50 CCDC90B CCND2 CCNH CCNP CCP110 CD163L1 CD200R1L CD2AP CD302 CD38 CD82 CDC14B CDC16 CDC20 CDC25A CDC37 CDC40 CDC42 CDC42BPB CDC42SE1 CDC42SE2 CDC5L CDCA4 CDCA8 CDH18 CDH26 CDH5 CDK11A CDK11B CDK17 CDK2AP1 CDKN1B CDKN3 CDPF1 CDS2 CELA1 CELA2A CENPN CENPU CENPW CENPX CEP15 CEP63 CEP78 CEP85L CEP89 CEP95 CERS2 CETN2 CETN3 CFAP206 CFAP251 CFAP36 CFAP97D2 CFL1 CFTR CGAS CGNL1 CGREF1 CGRRF1 CHAC1 CHAF1A CHD1 CHD2 CHD6 CHD7 CHD8 CHEK2 CHMP1A CHMP7 CHPT1 CHRNA5 CIAO2A CIMIP2A CISD1 CKLF CKLF-CMTM1 CKS2 CLCN4 CLDN18 CLEC3A CLIC4 CLIP1 CLK3 CLN3 CLP1 CLSPN CLSTN3 CMC1 CMC2 CMC4 CMIP CMKLR1 CMKLR2 CMSS1 CNIH4 CNOT3 CNOT6 CNTRL COG4 COL18A1 COL22A1 COL9A3 COMMD1 COMMD3 COMMD3-BMI1 COMMD6 COMMD8 COP1 COPE COPS2 COPS3 COPS7A COPS9 COQ5 CORT COX10 COX11 COX15 COX16 COX17 COX20 COX4I1 COX6C COX7A2 COX7B COX7C COXFA4 CPA1 CPHXL CPNE2 CPNE8 CPSF4 CRABP1 CREB3L3 CREBL2 CREM CRIM1 CRIPT CRIPTO3 CRISPLD1 CSE1L CSNK1G1 CSNK2A3 CST3 CTC1 CTNNB1 CTNNBL1 CTNND1 CTPS1 CTPS2 CTRB1 CTU2 CUBN CUL3 CWC22 CXXC1 CYB561 CYB5R3 CYCS CYP19A1 CYP20A1 CYP2S1 CYP7B1 CYSTM1 DAB1 DAD1 DBF4B DBNDD2 DCAF11 DCAF4L2 DCAF5 DCLK2 DCP1A DCP1B DCPH1 DCTN3 DCUN1D1 DCUN1D4 DDB2 DDIT3 DDX25 DDX28 DDX42 DDX59 DECR2 DEMA1 DENND6A DES DESI1 DET1 DGCR6 DGLUCY DHCR7 DHTKD1 DHX58 DIS3L2 DISC1 DISP2 DLAT DLG2 DLGAP4 DMRTB1 DMRTC2 DMTN DMXL1 DMXL2 DNAAF10 DNAAF8 DNAH17 DNAH6 DNAJB12 DNAJB9 DNAJC11 DNAL4 DNASE2 DND1 DNMT1 DOCK10 DOCK11 DOK1 DPF2 DPH3 DPY19L4 DPYSL2 DRC10 DRG2 DSE DSTN DTX2 DTYMK DUS2 DUSP5 DUXB DYNC2I1 DYNLL1 DYNLT1 DYNLT2B DYNLT3 DYRK1A DZIP1 E2F4 E2F5 E2F8 EAF2 EAPP EBP ECI2 ECM2 EDAR EDARADD EDEM1 EDEM2 EDRF1 EEA1 EEF2K EEFSEC EEPD1 EFCAB5 EFNA3 EGFL7 EGR1 EHMT1 EID3 EIF1AX EIF2D EIF2S1 EIF3A EIF3C EIF3CL EIF4E EIF4E1B EIF4E3 ELAC2 ELF1 ELF2 ELK3 ELK4 ELL2 ELMOD2 ELOB ELOVL2 ELOVL3 ELP6 EMC3 EMILIN2 ENAH ENHO EP300 EPB41 EPHX1 EPHX3 EPRS1 EPS15L1 EPS8 EPS8L1 ERBB4 ERCC1 ERCC3 ERCC4 ERCC6 ERMARD ESR2 ESRRA ETFRF1 ETHE1 ETV5 EVC2 EXD3 EXOC3L2 EXOSC1 EXOSC8 EZHIP F2 FA2H FADS2 FAHD1 FAHD2B FAM162A FAM184B FAM187A FAM216A FAM227B FAM229B FAM241B FAM81B FAM89A FAR2 FBXL12 FBXL5 FBXL6 FBXO25 FBXO3 FBXO48 FBXO6 FBXW12 FBXW7 FBXW8 FCHO1 FDFT1 FDXR FEM1B FEN1 FER FER1L6 FEZ2 FFAR4 FIGLA FKBP14 FKBP3 FKBP4 FKBP5 FLII FMO5 FNBP4 FNTA FOXH1 FOXI3 FOXO4 FPGT FRS2 FRZB FSBP FST FSTL4 FTHL17 FTL FUNDC1 FUS FZD6 G6PD GALK2 GALNT14 GALNT5 GALR1 GARRE1 GART GATA4 GATB GBF1 GCAT GDAP1L1 GDF9 GDI2 GEM GGACT GGH GID4 GIGYF2 GLDN GLMN GLRX GLUD1 GLYR1 GMEB1 GMFB GML GMPPA GMPPB GNA13 GNAI1 GNAI2 GNAQ GNAS GNB3 GNL2 GOLGA1 GOLGA2 GOLGA5 GOLGA6A GOLGA8G GOLGA8Q GPATCH1 GPATCH2 GPATCH4 GPATCH8 GPD1 GPHRA GPN3 GPR137 GPR156 GPRASP3 GPRC5C GRB7 GRIN2A GRIPAP1 GRK7 GRM4 GRM8 GRPEL2 GRTP1 GSKIP GSTA1 GSTM3 GTF2A2 GTF2E2 GTF2F1 GTSF1 GUCA1B GUCY1A1 H1-1 H2AX H2BC12 H2BC21 H3-5 H3C8 H4C8 H4C9 HADHA HAL HARS1 HASPIN HAT1 HAUS1 HAVCR2 HDC HDIP1 HEATR4 HES6 HEXIM2 HHLA1 HIBADH HIGD1A HILPDA HINT1 HIPK1 HK2 HMCN1 HMG20B HMGB2 HMGN2 HMGN4 HMGN5 HMGXB4 HNRNPA0 HNRNPA1L3 HNRNPA2B1 HNRNPF HNRNPH1 HNRNPM HNRNPR HNRNPUL1 HOMER2 HOXA1 HOXA7 HP1BP3 HPSE2 HSBP1 HSD17B11 HSPA12A HSPB9 HSPE1 HTR4 HTRA2 HYPK ICA1 ICAM2 ICE1 IDH3G IFT20 IFT27 IFT52 IFT57 IFT80 IFT81 IGDCC3 IGFBP3 IGFBP6 IGFL2 IGSF9 IKBKG IKZF5 IL15RA IL17C IL34 IL40 IL4I1 ILF3 IMPACT INSIG2 INSR INTS14 INTS6 INTS9 IPCEF1 IQGAP1 IQGAP2 IRF1 IRF2BPL IRF8 ISYNA1 ITGA6 ITGB3BP ITGB4 ITGB5 ITPR1 ITSN2 IWS1 JKAMP JUND KANK1 KAT6A KAT6B KATNB1 KBTBD2 KCMF1 KCNB1 KCNE2 KCNJ15 KCNJ4 KCNK16 KCNN4 KCP KCTD13 KCTD16 KCTD2 KCTD3 KCTD9 KDELR1 KDF1 KDM4A KDM4D KDM5A KDM5C KEAP1 KGD4 KHK KHSRP KIAA0586 KIAA0825 KIF22 KIF3A KIF4A KIF5B KIFC2 KLHDC3 KLHL15 KLHL17 KLHL32 KMT2C KMT2E KNL1 KRABD1 KRABD5 KRAS KRT18 LAD1 LAMP3 LAMTOR5 LAPTM4A LARS2 LCA5 LDHA LDHB LDLR LEF1 LGALS1 LGI1 LGMN LHX6 LIMA1 LINS1 LIPT1 LITAF LMBR1 LMCD1 LMLN LNPK LRFN1 LRRC14 LRRC2 LRRC24 LRRC27 LRRC4 LRRC69 LRRC75A LRRCC1 LRRTM3 LRRTM4 LSM3 LSM5 LSM7 LTBP4 LTN1 LUZP1 LXN LYPD3 LYRM1 LYRM7 LYSMD1 LYSMD4 M1AP MAF MAGEB1 MAGEE1 MAGT1 MAIP1 MAN2A1 MAN2A2 MAP10 MAP1A MAP1S MAP2K7 MAP3K7CL MAP4 MAP4K3 MAP4K4 MAP7D1 MAPK1IP1L MAPK8IP3 MAPRE3 MARVELD1 MAU2 MBD5 MBIP MBOAT2 MBP MCAT MCFD2 MCM10 MCM5 MCM9 MCOLN1 MCTS1 MDH1 MED12L MED13L MED15 MED28 MED30 MED31 MED7 MEGF11 MESD MEX3C MFSD2A MGAM2 MGAT5B MGST3 MIEF1 MIF MINDY4 MKI67 MLH1 MLLT10 MLLT11 MLST8 MMAB MMADHC MOB3B MOCS2 MON1B MORC3 MORN2 MOS MPG MPV17L2 MRPL10 MRPL13 MRPL27 MRPL32 MRPL35 MRPL4 MRPL42 MRPL50 MRPL58 MRPS11 MRPS15 MRPS18C MRPS21 MRPS23 MRPS28 MRPS30 MRPS33 MSANTD4 MT1E MT1G MT1H MT1M MT2A MTCP1 MTERF1 MTF1 MTG2 MTIF2 MTMR14 MTMR8 MUC15 MUC3A MUS81 MYH11 MYH3 MYL4 MYL6 MYL6B MYLK MYO10 MYO1C MYOCOS MYOF MZT1 NAA30 NAA40 NAA80 NADK2 NAGPA NAIF1 NANOS1 NANP NAPRT NAT1 NAT10 NBPF1 NBPF10 NBPF11 NCBP3 NCK1 NCKAP1 NCOR1 NCOR2 NDC1 NDC80 NDEL1 NDUFA11 NDUFA12 NDUFA13 NDUFA2 NDUFA5 NDUFA6 NDUFB1 NDUFB10 NDUFB2 NDUFB4 NDUFB6 NDUFB8 NDUFB9 NDUFC2 NDUFC2-KCTD14 NDUFV1 NDUFV3 NECAB3 NECAP2 NEDD8 NEDD8-MDP1 NEFH NEFM NEGR1 NEIL2 NEK1 NELFCD NEO1 NFIC NFIL3 NFKB1 NFKBIA NFRKB NHP2 NIBAN2 NIF3L1 NIPAL1 NIPBL NIT2 NKIRAS2 NLGN4X NOB1 NOM1 NOMO2 NOP56 NOPCHAP1 NOSTRIN NOX4 NOX5 NPDC1 NPRL3 NPTX2 NQO2 NR1D2 NR1H2 NRF1 NRN1 NRSN2 NSD1 NSD3 NSMCE1 NSUN7 NTN1 NUBPL NUCLEOLIN NUDT5 NUDT6 NUP214 NUPR1 NUTF2 NWD2 NXF1 NXT2 NYX OAS3 ODAD4 ODR4 OGT OLIG1 OOEP OOSP1 OOSP3 OPN5 OR2AJ1 OR3A1 OR51B6 OR8G1 ORC3 ORC4 ORMDL1 OSBPL2 OSER1 OSGEP OSGEPL1 OSTC OTUB1 OTUD4 P2RX1 PABIR1 PABIR2 PACS1 PAF1 PAK1IP1 PAK4 PALB2 PANK3 PAQR3 PARD6A PARK7 PARL PARP1 PAXIP1 PBX3 PCDH9 PCED1A PCM1 PCMTD2 PCNT PDCD10 PDCD5 PDIA3 PDIA4 PDPK1 PDRG1 PEF1 PER1 PEX11A PEX11B PFDN2 PFDN4 PGM5 PGRMC2 PHAF1 PHF10 PHF21A PHF3 PHRF1 PHYHD1 PIAS3 PIGB PIGK PIGP PIGX PIGY PIH1D1 PIK3CA PIM1 PINX1 PIWIL2 PKMYT1 PKP2 PLAAT5 PLAGL2 PLCB1 PLCH1 PLEKHA3 PLEKHA5 PLEKHA8 PLEKHB1 PLEKHH1 PLIN3 PLIN5 PLK2 PLPP1 PLPP2 PLPPR1 PMEL PMM1 PMM2 PNMA8A PNN PNPLA3 PNPLA4 POC1A POLE2 POLR1G POLR2A POLR2F POLR2G POLR2J3 POLR2K POLR3D POMP POMZP3 POP1 POSTN PPA1 PPARD PPDPF PPFIA1 PPFIBP1 PPIA PPIB PPIL6 PPM1A PPM1E PPM1F PPM1G PPP1CB PPP1R15A PPP1R16A PPP1R2 PPP2CB PPP2R1A PPP2R3C PPP3CB PPP4R3B PPT2 PRAME PRCC PRDM10 PRDM2 PRDM7 PRDX4 PRELID3B PRG3 PRG4 PRICKLE1 PRIMPOL PRKACA PRKACB PRKCD PRKCG PRKD1 PRMT1 PRMT2 PROCR PRORP PROSER3 PRPF3 PRPF31 PRPF38B PRPF39 PRPF40A PRPF40B PRPF6 PRPS2 PRR14L PRR15 PRR32 PRR7 PRRC2C PRUNE2 PSMB3 PSMB4 PSMC2 PSMC3IP PSMC5 PSMD3 PSPH PSRC1 PSTK PTBP1 PTBP2 PTCD1 PTEN PTGDR PTGFR PTH2 PTP4A1 PTPN12 PTPRB PTPRK PTPRT PTRH2 PTS PTTG1 PUF60 PUS7 PUSL1 PYCR1 PYCR2 PYURF QKI QTRT1 QTRT2 R3HDM4 RAB11A RAB11B RAB14 RAB20 RAB22A RAB23 RAB43 RAB4A RAB5A RAB8A RAC2 RAD23A RAD51AP1 RAD51C RAD54B RAD9B RADIL RALGDS RALGPS1 RALY RALYL RAN RANBP9 RAP1GDS1 RASA1 RASA3 RASGRF1 RASGRP3 RASGRP4 RASSF3 RASSF5 RASSF7 RAVER1 RBIS RBM14-RBM4 RBM17 RBM27 RBM4 RBM6 RBM7 RBX1 RCAN1 RCC1 RDH10 REC114 RECK REEP1 REEP2 RERG RERGL RESF1 RET RFX4 RFXANK RGS19 RGS9 RHBDF2 RHBDL2 RHEB RHOBTB3 RIBC1 RIBC2 RIOX1 RIPK4 RIPOR2 RLN2 RNASEH1 RNF11 RNF121 RNF126 RNF135 RNF138 RNF139 RNF144B RNF170 RNF181 RNF185 RNF214 RNF25 ROBO4 ROMO1 RP9 RPAP1 RPF1 RPH3A RPIA RPL21 RPL34 RPL36AL RPL39L RPL7 RPP30 RPS17 RPS20 RPS27L RPS6 RPS6KA3 RPS6KA6 RPS6KB2 RRAGC RRAS2 RRP1 RRP1B RRS1 RTN1 RTN4 RUMY1 RUNX1T1 RUSC1 RUSC2 RUVBL1 RWDD1 S100Z SAFB SAFB2 SAMD1 SAMD12 SAMHD1 SAP30 SAR1A SAR1B SART3 SATB2 SBK1 SBK3 SCAMP2 SCARB1 SCFD2 SCGB3A2 SCLY SCNM1 SCRN1 SDE2 SDHA SDS SDSL SEC22B SEC31A SEC61A2 SEC61G SEL1L SELENOK SEM1 SEMA4G SERF2 SERPINB5 SERPINE2 SERPINE3 SESN3 SET SETD9 SETX SF3A2 SF3B2 SF3B4 SF3B5 SF3B6 SFRP4 SGF29 SGK1 SGTB SH2D4A SH3BP5L SH3GL3 SHLD1 SHOC2 SHPRH SHROOM1 SIMC1 SIRT1 SIRT6 SIX1 SKOR1 SLC10A4 SLC10A7 SLC12A2 SLC15A4 SLC16A8 SLC1A5 SLC1A6 SLC25A1 SLC25A11 SLC25A14 SLC25A22 SLC25A23 SLC25A33 SLC25A39 SLC26A7 SLC27A2 SLC27A5 SLC29A3 SLC2A12 SLC2A14 SLC30A5 SLC30A8 SLC33A2 SLC35A2 SLC35F6 SLC38A7 SLC38A8 SLC39A3 SLC39A9 SLC3A2 SLC43A2 SLC43A3 SLC44A3 SLC49A4 SLC66A1 SLC66A3 SLC6A11 SLC6A9 SLC71A2 SLC75A1 SLC9B2 SLCO1A2 SLF2 SLIRP SMAD1 SMAD4 SMAD6 SMARCA2 SMARCC1 SMARCC2 SMC1A SMCO1 SMG6 SMIM15 SMURF2 SMYD3 SNAPC2 SNRNP25 SNRNP70 SNRPC SNRPG SNX18 SNX22 SNX29 SNX3 SOX15 SOX30 SOX5 SP110 SP2 SPACA9 SPANXN3 SPATA16 SPCS3 SPDYC SPDYE2B SPECC1L SPEN SPESP1 SPHKAP SPICE1 SPNS2 SPOPL SPPL2B SPTAN1 SPTSSA SPTY2D1 SRF SRGAP3 SRP14 SRP72 SRPRA SRPRB SRRM1 SRRM2 SRRM5 SRSF12 SRSF4 SRSF6 SS18 SSMEM1 SSR2 SSR3 SSU72 STAG2 STAG3 STARD3 STARD7 STK38 STMN1 STMP1 STRIP1 STRIP2 STT3A STX8 STXBP6 STYXL1 SUB1 SULF2 SUPT6H SUSD3 SVOPL SWSAP1 SYDE2 SYNC SYNE1 SYNE2 SYNGR3 SYPL1 SYPL2 TAB1 TADA3 TAF1 TAF13 TAF3 TAF4B TAF6 TAF7 TAF9 TAF9B TAFA1 TAFA5 TAGLN2 TANC1 TAOK3 TARBP1 TARDBP TARS2 TASOR2 TATDN1 TAX1BP3 TBC1D8 TBCB TBCEL TBP TBPL1 TBPL2 TBX20 TBX5 TCERG1 TCF20 TEAD3 TECPR2 TECTA TEFM TENM4 TEX101 TEX15 TEX19 TEX30 TFAP4 TFRC TGFBR1 TGS1 THAP12 THAP8 THBS4 THEM4 THEM6 THNSL1 THRAP3 THTPA TICAM1 TICAM2 TIGD6 TIMM8B TINF2 TIPRL TJAP1 TLK1 TLK2 TLN2 TLX3 TM9SF1 TM9SF2 TMBIM4 TMC5 TMED7 TMED7-TICAM2 TMEM107 TMEM109 TMEM126A TMEM126B TMEM131L TMEM150A TMEM150B TMEM167A TMEM167B TMEM170A TMEM187 TMEM214 TMEM218 TMEM220 TMEM232 TMEM243 TMEM245 TMEM255B TMEM258 TMEM43 TMEM44 TMEM50A TMEM74 TMSB4X TMTC2 TNFAIP1 TNFRSF1B TNNI3 TNPO3 TNRC6A TNRC6B TOMM22 TOMM40 TOMM5 TOMM7 TOP1 TOP2A TOP2B TOPORS TOR1AIP2 TOR2A TOX2 TP53INP1 TPD52 TPD52L2 TPR TPRG1 TPRKB TPX2 TRAF3IP2 TRAF7 TRAIP TRAM1 TRAPPC2B TRAPPC6B TRDN TRIAP1 TRIM13 TRIM34 TRIM35 TRIP11 TRMT112 TRMT44 TROAP TRPM5 TRPT1 TRPV4 TRUB2 TSACC TSC22D2 TSHZ3 TSLIG1 TSPAN19 TSPAN9 TST TTC12 TTC14 TTC24 TTC3 TTC39A TTL TUBA1A TUBA1C TUBB2A TUBB3 TUBB4B TUBB8 TUBB8B TUBG2 TUFM TULP3 TUT7 TVP23B TWNK TXN TXNDC17 TXNDC9 TXNL4B TXNRD1 TXNRD2 TYW1 TYW3 TYW5 UBALD1 UBAP2L UBC UBE2B UBE2E3 UBE2F UBE2U UBE2V2 UBE4A UBIAD1 UBL5 UBN1 UBP1 UBTD2 UBTF UBXN4 UCHL3 UCMA UGCG UGGT2 UHRF1 UIMC1 ULK2 UNC119 UNC13D UPF3B UQCC1 UQCC3 UQCR10 UQCR11 UQCRB UQCRH UQCRHL UQCRQ USB1 USP11 USP12 USP31 USP4 USP40 USP53 UST UTP18 UTRN UTS2B VAMP2 VAMP4 VAMP7 VAPA VCP VCPIP1 VEPH1 VEZF1 VLDLR VMA21 VPS29 VPS37B VRK3 VXN WARS2 WASHC2A WASHC2C WBP2 WDR25 WDR26 WDR5B WDR74 WDR91 WRAP73 WSB2 XCR1 XPO1 XRCC2 XRN1 XYLT1 YAE1 YBX1 YLPM1 YTHDF1 YWHAE YWHAH YY1 ZBED11 ZBTB10 ZBTB16 ZBTB18 ZBTB2 ZBTB21 ZBTB40 ZBTB49 ZBTB5 ZC3H10 ZC3H12A ZC3H13 ZC3H18 ZC3H3 ZC3H6 ZCCHC8 ZCWPW1 ZDBF2 ZDHHC12 ZDHHC16 ZDHHC24 ZDHHC6 ZER1 ZFAND2A ZFAND6 ZFP36 ZFP62 ZFP69 ZFPM2 ZFR2 ZKSCAN5 ZMYND12 ZNF106 ZNF107 ZNF132 ZNF135 ZNF160 ZNF236 ZNF254 ZNF257 ZNF263 ZNF275 ZNF277 ZNF280D ZNF283 ZNF292 ZNF317 ZNF34 ZNF341 ZNF394 ZNF425 ZNF428 ZNF438 ZNF444 ZNF462 ZNF480 ZNF500 ZNF507 ZNF547 ZNF575 ZNF609 ZNF618 ZNF620 ZNF629 ZNF630 ZNF717 ZNF736 ZNF74 ZNF746 ZNF773 ZNF79 ZNF8 ZNF813 ZNF821 ZNF875 ZNF883 ZNF99 ZNFX1 ZP4 ZSCAN10 ZSWIM3 ZW10
Column: Data_Sheet_1.xlsx-Table_5-DEGs_in_oocytes
Caption: PCOS (1,433 genes upregulated and 1,322 genes downregulated) and control oocytes (Figure 1B and **Supplementary Table 5**)  Click here for additional data file

Genes (1464): AARSD1 ABAT ABCA1 ABCA10 ABCA5 ABCC8 ABL2 ABLIM1 ABO ACAT1 ACHE ACKR3 ACLY ACOT4 ACOT6 ACP3 ACSL1 ACSM1 ACSM3 ACSS2 ACTL6A ACTN2 ACTN4 ACVR1B ACVRL1 ADA ADAM17 ADGRV1 ADH5 ADI1 ADM ADPRH ADRA1D ADSL AEBP1 AFDN AGL AGPAT4 AGPAT5 AGTRAP AHRR AIFM1 AIMP2 AJUBA AK2 AK4 AKR1B1 AKR7L ALAD ALAS1 ALDH1A2 ALDH1A3 ALDH2 ALDH3A2 ALDH6A1 ALDH7A1 ALG8 ALOX5AP AMACR AMZ2 ANGPT2 ANKRD18A ANKRD28 ANKRD37 ANKRD42 ANKRD52 ANO8 ANXA1 ANXA6 AOC2 AP3B2 AP3M2 APOA1 APOBEC3G APOC1 APOLD1 APOO APOOL APPL2 APRT AQP11 ARFGAP3 ARHGAP20 ARHGAP23 ARHGAP28 ARHGAP33 ARHGAP39 ARHGAP9 ARHGEF12 ARHGEF17 ARHGEF18 ARHGEF2 ARHGEF3 ARHGEF6 ARL6 ARNT2 ARRDC3 ASAP2 ASCC1 ASIP ATAD2 ATF3 ATIC ATP10D ATP2B4 ATP5F1A ATP5F1B ATP5MC1 ATP6V0D2 ATP8B1 AURKB AVPI1 AVPR1A AZGP1 B4GALT5 BAALC BABAM2 BACE1 BAHD1 BARD1 BCAP31 BCAR1 BCAT2 BCKDHA BCKDHB BCL3 BDH2 BGN BHLHE40 BHLHE41 BICRA BIN1 BIRC3 BMP4 BNIP3 BOLA1 BOLA3 BORCS5 BORCS6 BPHL BRCC3 BRD3 BST2 BTG2 C11orf96 C11orf97 C17orf58 C17orf75 C1GALT1 C1GALT1C1 C1orf115 C2CD2 C3orf70 C6orf120 C7 CA5B CAAP1 CACNA1G CACNB1 CACNB4 CADM1 CALHM5 CAP1 CARD19 CARHSP1 CASK CASP2 CAV2 CBFB CBL CBLB CBR1 CBR3 CBS CCDC120 CCDC13 CCDC152 CCDC159 CCDC25 CCDC40 CCDC68 CCDC8 CCDC85B CCDC91 CCKBR CCL20 CCN4 CCN5 CCNL1 CCP110 CD276 CD2AP CD302 CD320 CD44 CD59 CDC14B CDC25B CDC42EP2 CDC42EP3 CDC7 CDHR4 CDK16 CDK19 CDK5 CEACAM21 CEBPD CELSR3 CENPI CEP295 CFAP20 CFAP44 CFH CHAC1 CHID1 CHL1 CHRNA9 CHST1 CIART CIB4 CIC CILP CINP CITED1 CKB CLCN6 CLDN11 CLDN3 CLEC12A CLEC1B CLEC4M CLGN CLIP2 CLIP3 CLN3 CLPTM1L CLSTN2 CMAS CMKLR2 CNTLN COA4 COG1 COL15A1 COL1A1 COL1A2 COL3A1 COL4A1 COL6A3 COL7A1 COL8A1 COL8A2 COLEC11 COPS6 COQ10B COQ3 COQ9 COX15 COX18 COX20 COX7A1 CPM CPOX CPPED1 CPT1B CPT2 CRADD CREB5 CRHBP CRIP2 CRIPTO CRISPLD2 CRTC2 CRY1 CRYGC CRYGD CSRNP1 CST2 CSTB CTBS CTPS1 CTSC CTSL CTTNBP2NL CUL1 CUL4B CXCL1 CXCL2 CXCL6 CXCR4 CXorf58 CYB561D2 CYB5D1 CYLD CYP11A1 CYP1B1 CYP2D6 CYP2E1 CYP3A4 CYP3A7 CYP3A7-CYP3A51P CYRIA CYTH3 CYYR1 DACT1 DAP DAPK3 DARS1 DBI DBNDD2 DCAF12L2 DCHS1 DCLK2 DCLRE1A DCPS DCXR DDIT4 DDIT4L DDX47 DDX59 DECR1 DEMA1 DENND4A DENND5B DERA DHCR24 DHODH DHRS4 DHRS9 DHX34 DIAPH1 DIP2B DKC1 DKK3 DLG4 DMKN DNAH10 DNAJA2 DNAJB1 DNALI1 DNHD1 DNLZ DNM1 DNMT3A DNPH1 DOCK10 DOP1B DOT1L DSEL DTNA DUOXA1 DUOXA2 DUSP16 DUSP6 DYNC1I1 DYNC2I1 DYNC2LI1 DYRK4 DYSF E4F1 EBNA1BP2 EBPL ECH1 ECHDC3 ECHS1 ECM2 ECT2L EDEM1 EDEM2 EEF1AKMT1 EFNB2 EGLN1 EGLN3 EGR2 EGR3 EHBP1L1 EIF2B3 EIF2S1 EIF4A3 EIF4ENIF1 EIPR1 ELAC1 ELF1 ELF4 ELL2 ELP6 EMC7 EMG1 EMILIN2 EMP1 EMP2 ENC1 ENOSF1 ENTPD6 ENTR1 ENTREP3 EPB41L2 EPB41L4B EPHA2 EPS8 EPYC ERCC1 ERP29 ERP44 ERRFI1 ESCO2 ESYT2 ETFA ETFB ETHE1 ETS1 ETS2 ETV3 EXOSC7 EZH2 F11R F3 FABP6 FADD FAH FAM111A FAM13B FAM168A FAM169A FAM171B FAM186B FAM229B FAM47E-STBD1 FAM86B1 FAM86B2 FASTKD4 FAT4 FBN1 FBP1 FBXL13 FBXL7 FBXO10 FBXO21 FBXO3 FBXO30 FCHSD1 FEM1B FGF12 FGFR1 FH FHL3 FHOD1 FILIP1L FIS1 FJX1 FKBP11 FKBP15 FLCN FLNC FMC1 FMNL2 FMO4 FNIP1 FNIP2 FOSB FOXG1 FRMD4B FRMD6 FSIP1 FST FSTL1 FTSJ1 FUOM FYN FZD3 FZD4 GABARAPL2 GABBR2 GADD45G GAMT GASK1B GATA6 GATAD2A GATD3 GBP3 GCA GCAT GCHFR GCNA GDF15 GDF6 GDF7 GDNF GFOD1 GFOD2 GGPS1 GID4 GIT2 GJA5 GJA9 GJC1 GK5 GLCCI1 GLUL GMPR2 GNA12 GNB5 GNG2 GNPDA1 GNRH1 GOLGA6L7 GPBP1L1 GPC6 GPHRA GPN3 GPR146 GPR176 GPR34 GPSM1 GPT2 GRAMD1A GRAMD2A GRHPR GRIP2 GRPEL1 GRTP1 GSDMB GSR GSS GSTO1 GTF3C6 GTPBP4 GYS1 HAP1 HCN3 HDDC3 HECA HECTD3 HERC1 HES1 HES6 HEXIM1 HIBADH HIF3A HILPDA HIPK2 HIVEP1 HK1 HLA-DQB2 HLA-DRA HMGA1 HMGCL HMGCS1 HMGN3 HMOX2 HOOK2 HPCAL4 HPS1 HPS5 HRH1 HS3ST1 HS3ST3B1 HSBP1L1 HSD11B1 HSD17B1 HSD17B10 HSD3B2 HSP90B1 HSPA6 HSPB3 HSPD1 HSPE1 HSPE1-MOB4 IARS1 IARS2 ICAM3 ID1 ID2 ID3 ID4 IDH1 IFI35 IFI44L IFT25 IFTAP IGDCC3 IGFBP2 IGFBP4 IGFLR1 IL17RA IL17RD IL18 IL18R1 IL23R IMP3 IMPA2 ING1 INHA INPP5B INPP5J INSIG2 INSR INTS13 IRAK1 IRAK3 IRF5 IRS1 ISCA1 ITGA3 ITGAX ITGB4 ITGB8 ITPKA ITPR1 ITPR2 IWS1 JADE2 JAKMIP2 JCAD JSRP1 JUNB JUP KASH5 KCNH2 KCNIP2 KCNK1 KCTD1 KCTD12 KCTD13 KCTD15 KCTD21 KCTD6 KCTD7 KDM2A KIAA0232 KIAA1217 KIAA1586 KIF1B KIFBP KIFC3 KLF10 KLF13 KLF4 KLF5 KLF7 KLHL15 KLHL21 KLHL23 KLHL5 KLRC4-KLRK1 KLRK1 L3HYPDH L3MBTL1 LACTB LAGE3 LASP1 LBR LCT LDAF1 LDHA LDHB LDLRAD2 LDLRAD3 LENG8 LGALS4 LHCGR LIMA1 LIN54 LMNA LMTK3 LNPEP LOC102724023 LPIN1 LRATD1 LRIF1 LRIG1 LRIG2 LRIG3 LRP1 LRP6 LRRC14 LRRC17 LRRC37B LRRC75B LRRC8B LRRC8C LRRFIP2 LSAMP LTA4H LTBP4 LTV1 LURAP1L LY75-CD302 LYPLAL1 LYSMD1 LYST LZIC LZTFL1 M6PR MAB21L1 MAFG MAGED2 MALL MAOB MAP1LC3A MAP1S MAP2K1 MAP3K8 MAP4K4 MAPK13 MAPK8 MAPKBP1 MAPRE2 MATCAP2 MATN2 MBOAT1 MCCC1 MCCC2 MCL1 MDGA1 MDH1 MDK MEAF6 MED11 MED12 MED25 MELTF METTL13 METTL23 METTL5 MEX3A MEX3B MFHAS1 MGARP MGAT5 MGP MIA3 MICAL1 MICAL2 MID1 MIMS1 MIPEP MIX23 MKNK2 MMD MMP14 MMP15 MOCOS MOCS2 MOSPD2 MPG MPHOSPH6 MPP1 MRPL12 MRPL17 MRPL18 MRPL2 MRPL22 MRPL24 MRPL28 MRPL3 MRPL39 MRPL40 MRPL54 MRPL58 MRPL9 MRPS18A MRPS22 MRPS25 MRPS26 MRPS28 MRPS33 MRPS35 MRS2 MSRB1 MTCH2 MTCL1 MTFP1 MTG1 MTHFD1L MTHFS MTIF2 MTLN MTNAP1 MTNR1B MTX2 MVD MVK MX2 MXRA7 MXRA8 MYH11 MYH9 MYLIP MYO1B MYO1G MYO7A MYZAP N4BP1 NAA16 NAA38 NAB1 NAB2 NACAD NAGK NAMPT NAPRT NARS2 NCALD NDE1 NDRG2 NDRG4 NDUFA7 NDUFA8 NDUFA9 NDUFAF1 NDUFB7 NDUFB8 NDUFC1 NDUFS5 NDUFS8 NEDD9 NETO2 NEXN NFATC2 NFATC3 NFE2L2 NFIB NFKB1 NFKBIA NHSL3 NIBAN1 NIBAN2 NID2 NIPA2 NKAIN1 NME1 NME1-NME2 NOD1 NOL3 NOS2 NOTCH2NLA NPAS2 NPIPB3 NPM3 NPPA NPR1 NQO1 NR1D1 NR4A1 NR4A2 NRCAM NRP2 NRXN3 NTS NUAK1 NUCB2 NUDT16 NUDT19 NUDT7 NUMBL NUP37 NUPR1 NXT2 OASL OAZ1 OAZ3 OCIAD2 OLFML3 OOSP4B ORAI2 OSBPL11 OSBPL6 OSGIN1 OSR2 OXSM P2RX6 P2RX7 P3H2 PABPC4 PAICS PAK3 PANX1 PARK7 PAWR PCCB PCDHA10 PCDHGA1 PCDHGA10 PCDHGA11 PCDHGA12 PCDHGA2 PCDHGA3 PCDHGA4 PCDHGA5 PCDHGA6 PCDHGA7 PCDHGA8 PCDHGA9 PCDHGB1 PCDHGB2 PCDHGB3 PCDHGB4 PCDHGB5 PCDHGB6 PCDHGB7 PCDHGC3 PCDHGC4 PCDHGC5 PCGF3 PCK1 PCSK6 PDE1B PDE4A PDE7B PDE8A PDGFD PDGFRL PDHA1 PDIA4 PDIA5 PDIA6 PDK1 PDPN PDPR PDXK PEA15 PEG10 PELI1 PELI2 PER1 PER2 PEX11A PEX2 PEX3 PEX5L PFDN2 PFKFB4 PFKP PGA3 PGA5 PGAM1 PGAP2 PGM2 PGP PHB1 PHLDB2 PHYH PI16 PID1 PIGA PIGP PIGQ PIK3C2B PIM3 PIMREG PIN4 PINX1 PIP4K2C PIR PITPNA PKN3 PKP2 PLA2G4A PLBD1 PLBD2 PLEK2 PLEKHA2 PLEKHA8 PLEKHF2 PLEKHG1 PLEKHH2 PLIN2 PLIN4 PLS1 PLXDC2 PMAIP1 PMPCA PMPCB PMS2 PMVK PNLIP PNPLA4 PNRC1 PODXL POFUT4 POLD2 POLD4 POLR1G POLR2C POLR2H POP5 POPDC2 PORCN PPA1 PPFIA2 PPIB PPM1J PPME1 PPP1R12B PPP1R3C PPP2R3A PPP3R1 PPRC1 PPT1 PPT2 PRB3 PRB4 PRCP PRDM15 PRDX2 PRDX4 PRDX6 PRICKLE2 PRKACB PRKCD PRKX PRND PROCR PRPF18 PRR9 PRSS35 PSMA5 PSMA6 PSMD4 PSMD6 PSMD8 PSME2 PTGER2 PTGES PTGIS PTHLH PTPRA PTPRK PTPRM PTPRS PTX3 PUS10 PUS7 PYM1 QNG1 QPCT QTRT1 RAB20 RAB30 RAB33B RAB3D RABL2B RAD50 RAD51C RALB RALGDS RAMP1 RAN RANBP6 RAPGEF4 RARA RARRES2 RARS1 RASA2 RASSF4 RBFOX1 RBM22 RBM45 RBM47 RBMS2 RBMS3 RBP1 RBPMS RBPMS2 RCBTB1 RCL1 RDH10 RECK REEP3 REEP6 REPS1 RER1 RFC3 RFLNB RFTN1 RFX1 RFX2 RFX3 RGPD2 RGS2 RGS7 RHBDD2 RHOU RIDA RIMS2 RIMS3 RIN2 RIPOR1 RNF14 RNF168 RNF170 RNF182 RNF214 RNF217 RNF8 ROR1 RP9 RPE RPF2 RPL26L1 RPL39L RPS6KA5 RPS6KA6 RRAD RRAGC RRAS RRS1 RSAD2 RTN1 RUFY3 RUNX2 RUSC2 RWDD2B S1PR1 SALL2 SAMD4A SBK1 SCARA3 SCARB2 SCCPDH SCD5 SCFD2 SCN3B SDC2 SDF2L1 SDHB SDHC SDHD SEC14L2 SELENOP SELPLG SEMA4C SEMA5A SERAC1 SERGEF SERPINA1 SERPINA10 SERPINA5 SERPINB9 SERPINE1 SERTAD2 SETD1B SFMBT2 SFRP5 SFXN1 SGMS2 SGSH SH2B3 SH3BGR SH3BP2 SH3BP4 SH3BP5 SHC4 SHCBP1 SHISA2 SHISA3 SHROOM3 SIK1 SIK3 SKIL SLC12A5 SLC13A4 SLC14A1 SLC16A3 SLC16A9 SLC1A3 SLC20A1 SLC25A1 SLC25A34 SLC25A37 SLC25A5 SLC27A1 SLC29A2 SLC2A1 SLC2A14 SLC2A3 SLC2A6 SLC31A1 SLC31A2 SLC36A1 SLC38A1 SLC38A5 SLC39A5 SLC40A1 SLC46A2 SLC46A3 SLC4A7 SLC66A2 SLC6A6 SLC7A4 SLC7A5 SLC7A8 SLC9A5 SLC9B2 SLCO4C1 SLX9 SMAD6 SMC5 SMIM1 SMIM15 SMIM20 SMIM3 SMPD3 SMPDL3A SMURF1 SNAI2 SNAPC3 SNRPA1 SNRPB SNRPN SNURF SNX15 SNX18 SNX22 SOCS2 SOCS3 SORBS3 SOX4 SPAG4 SPATA1 SPICE1 SPOCD1 SPOCK3 SPRED1 SPRY4 SRA1 SREBF2 SRGAP2 SRGN SRPRB SRPX2 SRSF7 SSB SSC5D SSH1 SSTR1 SSX2IP ST20-MTHFS ST3GAL1 ST3GAL4 ST6GALNAC2 ST8SIA5 STAG3 STAMBPL1 STARD4 STAT6 STBD1 STC1 STEAP1 STIL STK17A STN1 STOM STOML2 STX1B SUN2 SYDE2 SYNE2 SYPL2 SYT5 SYTL4 TAF12 TAF1D TAF7 TARS2 TBC1D22B TBC1D23 TBC1D3 TBC1D3F TBC1D7 TBC1D9 TBC1D9B TBCEL TBL2 TBPL1 TCEA3 TCEAL2 TCF7 TCHP TCP11L2 TCTN1 TEAD1 TEAD3 TECR TEN1 TFB1M TFB2M TFPI2 TFRC TGFA TGFB2 TGIF1 TGIF2 THAP4 THBS1 THBS4 THNSL1 THUMPD3 THYN1 TIMCC TIMM10 TIMM13 TIMM8B TIMMDC1 TIPARP TKTL1 TLCD2 TLE3 TLE4 TLR5 TMCC3 TMEM107 TMEM120A TMEM127 TMEM141 TMEM164 TMEM200B TMEM205 TMEM208 TMEM217 TMEM220 TMEM35A TMEM37 TMEM52 TMEM9 TMEM97 TMLHE TMOD1 TMSB15A TMT1A TNFAIP3 TNFRSF10D TNFRSF11B TNFRSF19 TNFRSF8 TNNI3 TNS1 TNS3 TOB1 TOMM5 TOP1 TOX2 TP53I11 TP53INP1 TP53TG3D TPK1 TPPP3 TPRG1 TRAF5 TRAK1 TRANK1 TRAPPC12 TRAPPC3 TRIB1 TRIM22 TRIM62 TRIOBP TRMT1L TRMT61B TRPC3 TRPT1 TSC22D1 TSHZ2 TSHZ3 TSLP TSPAN14 TSPAN4 TSR2 TTL TUB TUBA3D TUBB3 TUBB4A TUBG1 TXNL1 TXNRD1 TYMP UACA UAP1 UBE2C UBE2L6 UBL7 UBN1 UBR3 UCHL1 UCP2 UNC50 UPF3A UQCC2 UQCC4 UQCRFS1 USP12 USP13 USP44 UXT VAT1 VAV1 VCF1 VCL VGLL3 VIT VMA12 VMP1 VPS41 VTN VWA3A VWA5A VWC2 VWCE WASF1 WASHC1 WASHC2A WDR3 WFDC3 WHAMM WLS WNT3 WNT5A XAB2 YTHDF2 YWHAH ZBTB10 ZBTB39 ZBTB45 ZBTB7C ZCCHC17 ZCCHC2 ZDHHC4 ZDHHC9 ZFPM2 ZFTA ZNF189 ZNF250 ZNF268 ZNF287 ZNF292 ZNF331 ZNF385A ZNF430 ZNF431 ZNF445 ZNF451 ZNF469 ZNF470 ZNF506 ZNF529 ZNF566 ZNF574 ZNF575 ZNF576 ZNF578 ZNF595 ZNF597 ZNF607 ZNF641 ZNF687 ZNF704 ZNF707 ZNF711 ZNF714 ZSCAN18 ZSWIM1 ZSWIM6 ZXDB
Column: Data_Sheet_1.xlsx-Table_6-DEGs_in_CCs
Caption: PCOS (1,433 genes upregulated and 1,322 genes downregulated) and control oocytes (Figure 1B and **Supplementary Table 5**)  Click here for additional data file

Genes (147): ABHD10 ACOT13 ACSL1 ACYP2 AK3 AKAP1 ALKBH3 APOO ARMC10 ATP6V1A BRAF CCDC90B CDS2 CISD1 CLIC4 CMC1 CMC2 CMC4 COX10 COX11 COX16 COX17 COX20 COX4I1 COX6C COX7A2 COX7B COX7C COXFA4 CTPS2 CYCS DISC1 DLAT DPYSL2 DTYMK DYNLL1 ECI2 ERBB4 ETFRF1 FAM162A GATB GLRX GLUD1 GRPEL2 HADHA HIGD1A HSPE1 KGD4 KRAS LARS2 LIPT1 LYRM1 MAIP1 MDH1 MMADHC MRPL13 MRPL27 MRPL32 MRPL35 MRPL42 MRPL50 MRPL58 MRPS11 MRPS15 MRPS18C MRPS21 MRPS23 MRPS28 MRPS30 MRPS33 MTCP1 MTERF1 NADK2 NDUFA11 NDUFA12 NDUFA13 NDUFA2 NDUFA5 NDUFA6 NDUFB1 NDUFB10 NDUFB2 NDUFB4 NDUFB6 NDUFB8 NDUFB9 NDUFC2 NDUFC2-KCTD14 NDUFV3 NFKB1 NIF3L1 NIT2 NOX4 NUDT6 OGT OSGEPL1 PARK7 PARL PFDN2 PFDN4 PNPLA4 PPM1E PRDX4 PRORP PSMB3 PSTK PTCD1 PTEN PTRH2 PTS PYURF RAB11A RAD51C RAP1GDS1 REEP1 RNF144B ROMO1 RPL34 RPS6KA6 SGK1 SIRT1 SLC25A14 SLC25A33 SLC9B2 SLIRP STARD7 TEFM THEM4 THNSL1 TIMM8B TMEM126A TMEM126B TOMM22 TOMM5 TOMM7 TRIAP1 TXN UQCC1 UQCC3 UQCR10 UQCR11 UQCRB UQCRH UQCRHL UQCRQ YWHAE YWHAH
Column: Data_Sheet_1.xlsx-Table_7-Mitochondria-related_genes_in_oocytes
Caption: PCOS (1,433 genes upregulated and 1,322 genes downregulated) and control oocytes (Figure 1B and **Supplementary Table 5**)  Click here for additional data file

Genes (174): ABAT ACAT1 ACSL1 ADH5 ADSL AGPAT5 AIFM1 AK2 AK4 ALAS1 ALDH2 ALDH3A2 ALDH6A1 ALDH7A1 AMACR ANXA6 APOO APOOL ATIC BCAP31 BCAT2 BCKDHA BCKDHB BDH2 BNIP3 BOLA1 BPHL CA5B CKB CLN3 COA4 COQ10B COQ3 COQ9 COX15 COX20 COX7A1 CPOX CPT2 CYP11A1 DCPS DDIT4 DECR1 DHODH DHRS4 DNLZ ECH1 ECHDC3 ECHS1 ENOSF1 ETFA ETFB ETHE1 FASTKD4 FH FIS1 FMC1 GCAT GLUL GPT2 GRPEL1 HIBADH HK1 HMGCL HSD17B10 HSD3B2 HSPD1 HSPE1 IARS2 IDH1 ISCA1 KIFBP LDHB MAP2K1 MCCC1 MCCC2 MCL1 MDH1 MGARP MIMS1 MIPEP MIX23 MRPL12 MRPL17 MRPL18 MRPL2 MRPL22 MRPL24 MRPL28 MRPL3 MRPL39 MRPL40 MRPL54 MRPL58 MRPL9 MRPS18A MRPS22 MRPS25 MRPS26 MRPS28 MRPS33 MRPS35 MRS2 MTCH2 MTFP1 MTG1 MTHFD1L MTHFS MTIF2 MTX2 NARS2 NDRG4 NDUFA7 NDUFA8 NDUFA9 NDUFAF1 NDUFB7 NDUFB8 NDUFC1 NDUFS5 NDUFS8 NOL3 NUDT19 OCIAD2 OXSM PARK7 PCCB PDHA1 PDK1 PFDN2 PHB1 PHYH PIN4 PINX1 PLA2G4A PMPCA PMPCB PNPLA4 POLR1G PRDX4 RAB3D RAD51C RARS1 RGS2 RIDA SCCPDH SDHB SDHC SDHD SFXN1 SH3BP5 SLC25A37 SLC25A5 SLC9B2 SMIM20 STOM STOML2 TARS2 TFB1M TFB2M THNSL1 TIMM10 TIMM13 TIMM8B TIMMDC1 TMLHE TOMM5 TRMT1L TRMT61B TXNL1 UACA UCP2 UQCC2 UQCRFS1
Column: Data_Sheet_1.xlsx-Table_8-Mitochondria-related_genes_in_CCs
Caption: PCOS (1,433 genes upregulated and 1,322 genes downregulated) and control oocytes (Figure 1B and **Supplementary Table 5**)  Click here for additional data file

Genes (12): CYP2S1 IL17C MGAM2 MT1E MT1H PLCH1 PRDM10 PRKCG SCAMP2 TUBA1C TUBB8 ZFP36
Column: Data_Sheet_1.xlsx-Table_10-DEGs_in_oocytes
Caption: PCOS (1,433 genes upregulated and 1,322 genes downregulated) and control oocytes (Figure 1B and **Supplementary Table 5**)  Click here for additional data file

Paper: PMC8450412
